Source: Rummagene, which extracts columns of genes from supplementary tables. Genes are given as human symbols even where the study used another organism, and not in the table's order.

Genes (191): A1BG A4GALT ACADM ACE ACP6 ACY1 ADA2 ADGRF5 ADSS1 AIF1L ALDOB ALPI AMY2A ANXA2 AOC1 APOA2 APOA5 APOC3 APOL3 AXIN2 B2M B3GNT2 B3GNT8 BOLA1 CCL15 CD163 CD300A CD48 CD5L CFHR1 CHI3L1 CLEC11A CLEC4C CLPS COL2A1 COL6A1 COPS7B CPQ CREG1 CRELD1 CRHBP CRISP2 CRTAM CRYZ CSAG1 CSF1R CSF3 CST5 CST7 CTNNB1 CTRB2 CTSF CTSH CXCL11 CXCL6 DAP DDAH1 DECR2 DEFB1 DPEP1 EBI3 ECI2 ECM1 EDAR ENGASE ERAP1 ERAP2 F7 F8 FABP2 FAHD1 FAM3D FASLG FCGR2B FCGR3A FCGR3B FCN2 FGL1 GATM GBP1 GM2A GMPR GOLM1 GOLM2 GP1BA GSTM1 GSTM3 GSTM4 GSTT1 GSTZ1 GZMA GZMK HDGFL3 HEXB HGFAC HSPB1 IAPP ICAM4 ICAM5 IFIT3 IGLL1 IL12B IL15RA IL18BP IL18R1 IL26 IL2RB IMPDH1 INHBC ISG15 ISLR2 ITIH3 ITPA KIR2DS2 KLB KLK10 LAG3 LEFTY2 LGALS3 LHCGR LILRA3 LILRB3 LIPN LRP11 LRPAP1 LRRC32 LY75 LY9 MAP2K2 MATN3 MBD1 MDGA1 MICA MMAB MMP1 MPL MX1 NID2 NRXN1 NT5C3B OGN OLFM2 PAPPA PCSK7 PDK1 PILRA PLXND1 POR PRG2 PRG3 PROK2 PRSS2 PRSS57 PSAT1 PSMB1 QSOX2 RBL2 RBP5 RETN RIGI RPN1 S100A7 SCUBE1 SDF2 SEMA4D SERPINA10 SERPINA3 SHANK3 SHMT1 SIGLEC12 SIGLEC14 SIGLEC5 SIGLEC6 SIRPB1 SLITRK5 SMPD1 SSU72 STAT1 STXBP6 TCL1A TESC TLR3 TMPRSS6 TNFRSF1B TPSB2 TREM2 TSTD1 TTC9B UGDH VCAM1 VNN2
Column: 41467_2022_32319_MOESM9_ESM.xlsx-Supplementary_Data_6-Unnamed_9; 41467_2022_32319_MOESM10_ESM.xlsx-Supplementary_Data_7-Unnamed_3; 41467_2022_32319_MOESM11_ESM.xlsx-Supplementary_Data_8-Unnamed_1; 41467_2022_32319_MOESM12_ESM.xlsx-Supplementary_Data_9-Unnamed_2
Caption: and available genetic pQTL effects from Sun et al.20 238,245 pQTMs (2107 cis and 23**6**)  Supplementary Data 6

Genes (6): AHRR CLEC11A GP1BA ICAM5 NLRC5 PAPPA
Column: 41467_2022_32319_MOESM14_ESM.xlsx-Supplementary_Data_11-Unnamed_1
Caption: cg07839457 (NLRC5 gene) replicated previous MWAS results from Zaghlool et al.14 (944 individuals, with **11**)  Supplementary Data 11

Genes (22): ADAMTSL2 AFM ASGR1 ATP13A1 C5 CCL21 CFHR1 CHI3L1 DNAJB9 GDF15 GLIPR2 HTRA1 IGLON5 ITIH4 LEFTY2 LMAN2 NEU1 SIGLEC12 TNFRSF13C TPP1 TRAPPC3 TREM1
Column: 41467_2022_32319_MOESM21_ESM.xlsx-Supplementary_Data_18-Unnamed_1
Caption: both a cognitive score and a brain imaging trait (Fig. 4b and Supplementary Data **18**)  Supplementary Data 18

Genes (261): A1BG A4GALT ACADM ACE ACP6 ACY1 ADA2 ADAMTSL2 ADH4 ADIPOQ ADSS1 AIF1L AKR1C4 AKR7A3 ALDOB ALPG ALPI ALPP ANTXR2 ANXA2 AOC1 APOA2 APOA5 APOC3 APOF APOL3 ART4 ASGR1 ASL AXIN2 B2M B3GNT2 B3GNT8 BMPER BOLA1 C1RL CBLN1 CCL15 CCL16 CD163 CD48 CD5L CES1 CFH CFHR1 CHI3L1 CLEC11A CLEC4C CLPS COL2A1 COL6A1 COPS7B CPM CPQ CREBBP CRELD1 CRISP2 CRP CRTAM CRYZ CSAG1 CSF1R CSF3 CST5 CST7 CTNNB1 CTRB2 CTSF CTSH CXCL10 CXCL11 CXCL6 DAP DCUN1D1 DDAH1 DECR2 DEFB1 DPEP1 DSG2 EBI3 ECI2 ECM1 EDAR EHMT2 ENGASE ENPP7 ERAP1 ERAP2 F7 F8 FABP2 FAH FAHD1 FAM3D FASLG FBP1 FCER2 FCGR2B FCGR3A FCGR3B FCN2 FGL1 GATM GBP1 GDF15 GFRA1 GHR GMPR GOLM1 GOLM2 GP1BA GPD1 GSTM1 GSTM3 GSTM4 GSTT1 GSTZ1 GUSB GZMA GZMK HDGFL3 HEXB HGFAC HMGCS1 HSPA1B HSPB1 HTRA1 IAPP ICAM4 ICAM5 IFIT3 IGFBP2 IGFBP4 IGFLR1 IGLL1 IL12B IL15RA IL18BP IL18R1 IL1RAP IL26 IL6R IMPDH1 INHBB INHBC ISG15 ISLR2 ITIH3 ITPA KIR2DS2 KLB KLK10 LAG3 LEFTY2 LGALS3 LGALS3BP LHCGR LILRA3 LILRA5 LILRB3 LIPN LMAN2 LRP11 LRPAP1 LRRC32 LY75 LY9 MAP2K2 MATN3 MBD1 MDGA1 MICA MMAB MMP1 MMP12 MSMB MSR1 MX1 MXRA8 NEU1 NFASC NID2 NRXN1 NT5C3B OGN OLFM2 OMD OXT PAPPA PCSK7 PDE4A PDK1 PIGR PILRA POR PPP1R1A PRG2 PRG3 PROK2 PRSS2 PRSS57 PRSS8 PSAT1 PSMB1 PTPRU QSOX2 RARRES2 RBL2 RBP4 RBP5 RET RETN RIDA RIGI RPN1 RSPO4 RTN4R S100A13 S100A7 SAA4 SCUBE1 SDF2 SELE SEMA4D SEMA7A SERPINA10 SERPINA3 SHANK3 SHBG SHMT1 SIGLEC12 SIGLEC14 SIGLEC5 SIGLEC6 SIGLEC7 SIRPB1 SLITRK5 SMPD1 SSU72 STAT1 STXBP6 SULT2A1 TCL1A TESC TFF2 TFRC TLR3 TMPRSS6 TNFRSF1B TPSB2 TREM1 TREM2 TSTD1 TTC9B UBE2G2 UGDH UGT1A6 VCAM1 VNN2 VOPP1 WFDC2
Column: 41467_2022_32319_MOESM8_ESM.xlsx-Supplementary_Data_5-Unnamed_9
Caption: model adjusting for age, sex and available genetic pQTL effects from Sun et al.20 238,24**5**  Supplementary Data 5

Genes (130): A1BG ACADM ACE ACP6 ADGRF5 AIF1L AMY2A ANXA2 AOC1 APOA2 APOA5 APOL3 AXIN2 B3GNT8 BOLA1 CCL15 CD300A CFHR1 CHI3L1 CLEC11A CLEC4C CLPS COL2A1 COL6A1 CRELD1 CRHBP CRISP2 CRTAM CRYZ CSAG1 CST5 CST7 CTNNB1 CTRB2 CTSF CTSH CXCL6 DAP DDAH1 DECR2 DPEP1 EBI3 ECI2 ECM1 EDAR ENGASE ERAP1 ERAP2 F7 FABP2 FAHD1 FCGR2B FCN2 FGL1 GATM GBP1 GM2A GMPR GP1BA GSTM3 GSTM4 GSTT1 GSTZ1 GZMA GZMK HGFAC HSPB1 ICAM4 ICAM5 IGLL1 IL18R1 IL2RB IMPDH1 INHBC ISG15 ISLR2 ITIH3 ITPA KIR2DS2 KLB KLK10 LEFTY2 LGALS3 LILRA3 LILRB3 LIPN LRP11 LY75 MAP2K2 MATN3 MDGA1 MICA MMAB MMP1 MX1 NID2 NRXN1 NT5C3B OGN OLFM2 PAPPA PCSK7 PDK1 PILRA POR PRG3 PROK2 PRSS57 PSAT1 PSMB1 QSOX2 RETN S100A7 SEMA4D SERPINA3 SHANK3 SHMT1 SIGLEC12 SIGLEC6 SIRPB1 SLITRK5 SSU72 TESC TLR3 TMPRSS6 TPSB2 TSTD1 TTC9B UGDH VNN2
Column: 41467_2022_32319_MOESM13_ESM.xlsx-Supplementary_Data_10-Unnamed_2
Caption: was observed for both CpG sites and protein levels (Fig. 3). Nineteen proteins had **10**  Supplementary Data 10

Genes (188): ACY1 ADAMTSL2 ADH1A ADH1C ADH4 AFM AKR1C4 AKR7A3 ALDH1A1 ALDH2 AMBP AMY2A AMY2B ANG APOB ARHGAP36 ART3 ASB9 ASGR1 ASL ATP13A1 BAGE3 BIRC2 BTN3A3 C1RL C1orf56 C3 C5 C6orf58 CANT1 CCDC126 CCDC80 CCL16 CCL19 CCL21 CDCP1 CDH15 CFH CFHR1 CFI CHAD CHGB CHI3L1 CNPY3 COL11A2 COL1A1 COL2A1 CPM CREBBP CRHBP CRP CRTAM CST5 CST8 CTSA CTSZ CYB5R3 DCXR DEFA5 DLL1 DNAJB9 EGFR EGLN1 EHMT2 F9 FABP3 FAH FAM20A FETUB FSTL3 GALNT1 GDF15 GEM GFRA1 GHRH GLIPR2 GNPTG GPD1 GSTA1 GUSB HAVCR1 HEXB HGF HMGCS1 HNF4A HSPA1B HSPA8 HTRA1 HYAL1 IARS1 IDUA IGLON5 IL18R1 IL1RN ING4 INHBA IQCF3 ITIH4 LEFTY2 LGALS3BP LILRA5 LMAN2 LRRC15 LRRN1 MAT2B MMP19 MMP7 MPO MRC1 MSR1 MST1 NCAN NEFL NEU1 NPTN NPTXR OAF OLFM2 OMD OSM PCLAF PEF1 PIGR PLXDC1 PLXNB2 PNLIP POFUT3 PPP1R1A PPP4R3A PPY PRKCG PTP4A1 PTPRD PUF60 RARRES2 RBL2 RBP5 RIDA RNASE4 RSPO1 S100A13 SAA1 SCUBE1 SDCBP2 SEMA3C SEMA4A SERPIND1 SEZ6L SIGLEC12 SIGLEC5 SIGLEC7 SLAMF1 SLAMF6 SLC35G2 SLIT2 SLITRK1 SLITRK3 SMPD1 SORD SPON1 SPON2 STC1 SVEP1 TAGLN TBCA TEX29 TLL1 TLR5 TMCC3 TNFRSF11B TNFRSF13C TNFRSF1B TP53 TPP1 TPST1 TRAPPC3 TREM1 TRIO UBE2G2 UGDH UGT1A6 VAV3 VEGFA VIT WFDC1 WFDC2 WFIKKN2 ZHX3
Column: 41467_2022_32319_MOESM20_ESM.xlsx-Supplementary_Data_17-Unnamed_3
Caption: summary statistics for the 405 associations with P values are presented in Supplementary Data **17**  Supplementary Data 17

Genes (266): A1BG A4GALT ACADM ACE ACP6 ACY1 ADA2 ADAMTSL2 ADH4 ADIPOQ ADSS1 AIF1L AKR1C4 AKR7A3 ALDOB ALPG ALPI ALPP ANTXR2 ANXA2 AOC1 APOA2 APOA5 APOC3 APOF APOL3 ART4 ASGR1 ASL AXIN2 B2M B3GNT2 B3GNT8 BOLA1 BPI C1RL C5 C9 CBLN1 CCL15 CCL16 CD163 CD48 CD5L CD8A CES1 CFHR1 CFHR4 CHI3L1 CILP2 CLEC11A CLEC4C CLPS COL2A1 COL6A1 COPS7B CPM CPQ CRELD1 CRISP2 CRISPLD2 CRP CRTAM CRYZ CSAG1 CSF1R CSF3 CST5 CTNNB1 CTRB2 CTSF CTSH CXCL10 CXCL11 DAP DDAH1 DECR2 DEFB1 DPEP1 DSG2 EBI3 ECI2 ECM1 EDAR EHMT2 ELANE ENGASE ENPP7 EPHB2 ERAP1 ERAP2 F3 F7 F8 FABP2 FAH FAHD1 FAM3D FAP FASLG FBP1 FCER2 FCGR2B FCGR3A FCGR3B FCMR FCN2 FCRL1 FGL1 GATM GBP1 GHR GMPR GNLY GOLM1 GOLM2 GP1BA GPD1 GSTM1 GSTM3 GSTM4 GSTT1 GSTZ1 GUSB GZMA GZMK HDGFL3 HERC5 HEXB HGFAC HMGCS1 HNF4A HP HSPB1 IAPP ICAM4 ICAM5 IFIT3 IGFBP2 IGFBP4 IGFLR1 IGLL1 IL12B IL15RA IL18BP IL18R1 IL1RAP IL26 IL2RB IMPDH1 INHBC ISG15 ITIH3 ITPA KIR2DS2 KLB KLK10 LAG3 LCN2 LEFTY2 LGALS3 LGALS3BP LHCGR LILRA3 LILRA5 LRP11 LRPAP1 LRRC32 LY75 LY9 LYZ MAP2K2 MATN3 MBD1 MDGA1 MICA MMAB MMP1 MMP12 MMP8 MMP9 MSMB MSR1 MX1 MXRA8 NCF1 NEU1 NID2 NOG NRXN1 NT5C3B OLFM2 OMD OXT PAPPA PCDH9 PCSK7 PDK1 PIGR PILRA POR PRG2 PRG3 PRKCG PROK2 PRSS2 PRSS57 PSAT1 PSMB1 PTPRU QSOX2 RBL2 RBP4 RBP5 RET RETN RIDA RIGI RPN1 RSPO4 RTN4R S100A12 S100A13 S100A7 S100A9 SAA1 SAA4 SCUBE1 SDF2 SEMA4D SERPINA10 SERPINA3 SHANK3 SHBG SHMT1 SIGLEC14 SIGLEC5 SIGLEC6 SIGLEC7 SIRPB1 SLITRK5 SMPD1 SSU72 STAT1 STXBP6 SULT2A1 TCL1A TCN1 TESC TFF2 TFRC TLR3 TMPRSS6 TNFRSF17 TNFRSF1B TPSB2 TREM1 TREM2 TSTD1 TTC9B UBE2G2 UGDH VCAM1 VNN2 VOPP1 WFDC2
Column: 41467_2022_32319_MOESM7_ESM.xlsx-Supplementary_Data_4-Unnamed_9
Caption: model adjusting for age, sex and available genetic pQTL effects from Sun et al.20 238,2**4**  Supplementary Data 4

Genes (189): A1BG A4GALT ACADM ACE ACP6 ACY1 ADA2 ADGRF5 ADSS1 AIF1L ALDOB ALPI AMY2A ANXA2 AOC1 APOA2 APOA5 APOC3 APOL3 AXIN2 B2M B3GNT2 B3GNT8 BOLA1 CCL15 CD163 CD300A CD48 CD5L CFHR1 CHI3L1 CLEC11A CLEC4C CLPS COL2A1 COL6A1 COPS7B CPQ CREG1 CRELD1 CRHBP CRISP2 CRTAM CRYZ CSAG1 CSF1R CSF3 CST5 CST7 CTNNB1 CTRB2 CTSF CTSH CXCL11 CXCL6 DAP DDAH1 DECR2 DEFB1 DPEP1 EBI3 ECI2 ECM1 EDAR ENGASE ERAP1 ERAP2 F7 F8 FABP2 FAHD1 FAM3D FASLG FCGR2B FCGR3A FCGR3B FCN2 FGL1 GATM GBP1 GM2A GMPR GOLM1 GOLM2 GP1BA GSTM1 GSTM3 GSTM4 GSTT1 GSTZ1 GZMA GZMK HDGFL3 HEXB HGFAC HSPB1 IAPP ICAM4 ICAM5 IFIT3 IGLL1 IL12B IL15RA IL18BP IL18R1 IL26 IL2RB IMPDH1 INHBC ISG15 ISLR2 ITIH3 ITPA KIR2DS2 KLB KLK10 LAG3 LEFTY2 LGALS3 LHCGR LILRA3 LILRB3 LIPN LRP11 LRPAP1 LRRC32 LY75 LY9 MAP2K2 MATN3 MBD1 MDGA1 MICA MMAB MMP1 MPL MX1 NID2 NRXN1 NT5C3B OGN OLFM2 PCSK7 PDK1 PILRA PLXND1 POR PRG2 PROK2 PRSS2 PRSS57 PSAT1 PSMB1 QSOX2 RBL2 RBP5 RETN RIGI RPN1 S100A7 SCUBE1 SDF2 SEMA4D SERPINA10 SERPINA3 SHANK3 SHMT1 SIGLEC12 SIGLEC14 SIGLEC5 SIGLEC6 SIRPB1 SLITRK5 SMPD1 SSU72 STAT1 STXBP6 TCL1A TESC TLR3 TMPRSS6 TNFRSF1B TPSB2 TREM2 TSTD1 TTC9B UGDH VCAM1 VNN2
Column: 41467_2022_32319_MOESM26_ESM.xlsx-Figure2c-Unnamed_9

Genes (25): ACY1 ADAMTSL2 AFM APOB ASGR1 C5 CFHR1 CHI3L1 CRP F9 GDF15 IGLON5 ING4 INHBA ITIH4 LEFTY2 LMAN2 NEU1 PIGR SIGLEC12 SUB1 TPP1 TRAPPC3 TREM1 ZHX3
Column: 41467_2022_32319_MOESM26_ESM.xlsx-Figure4b-Unnamed_1

Genes (13): AMY2B CFHR5 CHI3L1 CHPT1 COL5A3 IL18RAP ITIH3 NEK4 NLRC5 S100Z SIGLEC14 SIGLEC5 SLC7A11
Column: 41467_2022_32319_MOESM23_ESM.xlsx-Supplementary_Data_20-Unnamed_3
Caption: were a total of 35 pQTMs involving 31 unique CpGs that were located within **20**  Supplementary Data 20

Genes (17): ACY1 AMY2A CFHR1 CHI3L1 CRHBP CRTAM CST5 HEXB IL18R1 OLFM2 RBL2 RBP5 SCUBE1 SIGLEC5 SMPD1 TNFRSF1B UGDH
Column: 41467_2022_32319_MOESM23_ESM.xlsx-Supplementary_Data_20-Unnamed_10
Caption: were a total of 35 pQTMs involving 31 unique CpGs that were located within **20**  Supplementary Data 20

Paper: PMC9363452
